Paper: PMC13510814
Source: Rummagene, which extracts columns of genes from supplementary tables. Genes are given as human symbols even where the study used another organism, and not in the table's order.

Column: v1.xml-Table_3-Consensus1_PC2_SC
Genes (33): ABCD4, ACSF3, AGK, ALDH6A1, AMN, ATP5F1A, ATP5F1D, ATP5F1E, ATP5MK, ATPAF2, CBLIF, CD320, CLPB, CUBN, DNAJC19, HCFC1, HTRA2, LMBRD1, MCCC2, MCEE, MICOS13, MMAA, MMAB, MMADHC, OPA3, PCCB, SERAC1, SUCLA2, TCN2, THAP11, TIMM50, TMEM70, ZNF143

Column: v1.xml-Table_4-Consensus1_PC2_SC
Genes (14): ETFA, ETFB, FLAD1, NADK2, PANK1, PANK2, PANK3, PANK4, PPCDC, PPCS, SLC25A32, SLC52A1, SLC52A2, SLC52A3

Column: v1.xml-Table_4-Associated_Disease_Gene_s
Genes (8): ACADM, ACADVL, CPT1A, CPT2, DECR1, ETFDH, HADHA, SLC22A5

Column: v1.xml-Table_5-Consensus1_PC2_SC
Genes (15): GALK1, GALM, HSD17B4, PEX10, PEX11B, PEX12, PEX13, PEX14, PEX16, PEX19, PEX2, PEX26, PEX3, PEX5, PEX6

Column: v1.xml-Table_6-Consensus1_PC2_SC
Genes (32): CYP11B1, CYP17A1, DIO1, DUOX2, DUOXA2, FOXE1, GLIS3, GNAS, HESX1, HSD3B2, IGSF1, IYD, LEPR, LHX3, LHX4, NKX2-1, NKX2-5, OTX2, PAX8, POR, POU1F1, PROP1, SECISBP2, SLC26A4, SLC5A5, SOX3, STAR, TBL1X, TG, TPO, TRHR, TSHB
